Paper: PMC4200088
Gene lists read by software from the paper's tables and supplementary files (Rummagene). Names were converted to human gene symbols, whatever the organism studied; row order is not kept.

Column: bjc2014444x2.xls-GEICAM2006-MDACC_pCR_Prediction-Unnamed_0
Caption: Click here for additional data file
Genes (94): THY1, CDC45, YBX1, CDK4, ESRP1, TFF1, RFC4, CDC123, NRAS, KIF2C, GNG11, MMP11, CDC6, EZH2, CDKN2C, RAF1, ERBB4, MAGOHB, ATAD2, CDCA8, RANBP1, MCM2, FBN1, FANCA, ADRA2A, MPP1, CKS1B, SNRPA1, NR4A3, MIA, KIF4A, CTNNB1, SMIM14, IGF1, STAT1, PCNA, A1CF, SNAI1, CDKN2A, ABCC3, ITGA6, TP63, HGH1, CENPA, RAD51C, CCND1, GINS2, KRT6A, NFIB, STAT3, TWIST1, MAGEA1, GPSM2, CHPF, PSMA7, TYMS, DDIT4, APC, TTK, IL6, MAD2L1, CDT1, BIRC5, RECK, PTTG1, CDKN1B, TAP1, CXCL14, MLPH, OGN, CXCR1, CCNE1, ASF1A, KIFC1, CLDN7, ST18, MKI67, MELK, PARP1, PRC1, MSH2, ZEB1, JPT1, MCM3, CTPS1, CKS2, PGR, CCNB1, VEGFA, NT5E, FGFR2, CHEK1, CEP55, CDK1

Column: bjc2014444x2.xls-Correlation_genes_w_PAM50_sign-Correlation_of_each_gene_with_each_PAM50_signature; bjc2014444x2.xls-Correlation_genes_w_PAM50_sign-Unnamed_2; bjc2014444x2.xls-Correlation_genes_w_PAM50_sign-Unnamed_4; bjc2014444x2.xls-Correlation_genes_w_PAM50_sign-Unnamed_6; bjc2014444x2.xls-Correlation_genes_w_PAM50_sign-Unnamed_8
Caption: Click here for additional data file
Genes (534): ADM, CDC123, GGH, CYBRD1, FGFR4, CHEK1, UBE2C, TSHZ1, MYB, INSIG1, EGFR, GRHL1, AGR3, ITGB1, THBS1, VAV3, GPHRA, NFKBIA, PDSS1, TMEM158, KDR, POLD1, ATM, SEH1L, HIF1A, KIF4A, TUBA4A, TOMM40, RINT1, EPN3, MUC1, NDC80, MSH2, MELK, CKS2, OGFRL1, FOXM1, CHEK2, CITED4, PSPH, SLC7A6, FAM174B, DSP, KIF13B, MTHFD1L, CENPI, TUBB6, TFRC, BLVRA, IGF1, PTDSS1, TCEAL1, RBBP8, SCUBE2, CDKN3, KRT6A, LRIG1, IDH2, CDT1, CDC45, STC2, CAPN13, WIPF2, CCND1, AKT1, NUDT1, TRIM29, INPP4B, VIM, KLHL9, ADRA2A, AVEN, NCS1, CDKN2D, E2F1, ORC6, CCND3, NF1, CDCA8, SNAI1, CRYAB, MTFR2, CDCA5, NFKBIB, PGAM5, CDCA7L, AARS1, PITX1, IKBKB, PROM1, KRT6B, TWIST1, AREG, CEACAM6, MAPT, AXL, AKT3, KIFC1, GOLT1A, IL6ST, NFKB1, CDC25C, RECK, EPCAM, NR4A3, ABCB1, CXCL8, OCLN, TGFBR3, RNF103, ATAD3A, S100A8, F11R, CLDN4, CXCR2, RAD51, SPDEF, GSTM4, S100A9, CKS1B, CYB5B, IL6R, JUP, CENPF, TACC3, RERG, CDYL, HSPA14, KRT14, ATR, CDC6, NAT1, STMN1, MME, CDCA7, FBP1, CENPA, AVL9, FLVCR2, LRRC2, KIF2C, MIS18A, NTN4, NUP93, TMEM139, EMSY, MAD2L1, KCTD1, KIF23, VEGFD, RELA, IGF2R, STK11, NPM2, CDKN2C, CDK1, TAP1, CXCL14, NECTIN3, GASK1B, RAB25, GUSB, CTSL, PGR, CBX7, FBXL6, NOP56, AFF3, OGN, CXCR1, ALDH1A1, ECE2, BAG1, PTGER4, CDC25B, ID4, TFF3, PDGFRA, HMGA1, MIA, KDM4B, ARAF, PHGDH, REEP6, PIK3CA, SPINT1, ST18, BTG3, STAT3, ABCC3, RECQL, NPEPPS, MPP1, EXO1, USP10, CAV1, PREP, P4HTM, NEK2, SUV39H2, SLC25A19, TMCC2, CDK4, C8orf33, SEMA3C, SPATA7, BRCA2, HRAS, P3H1, ITCH, FOXA1, BTG2, NUDCD1, UIMC1, MUC5B, LAG3, CD86, FANK1, FAM171A1, CDH3, KRT6C, PNO1, BMERB1, PRAME, KRTAP1-1, MDM2, ASF1A, TOP2A, PCNA, AHCYL1, PPFIBP1, TTK, GNG11, NOTCH3, CXXC5, ZEB2, GSTM1, ACOT4, TMEM25, BMI1, FZD6, PLOD1, SERPINA3, MAGEA1, ANGPTL4, S100A14, APH1B, RAD17, TFF1, CCND2, PEX11G, FNBP1, RELB, CAND1, PSMA7, CDKN1B, ELSPBP1, NQO1, TSPAN13, CENPN, FABP4, ATAD2, KLHL7, MRPS17, RACGAP1, TOR1A, BCL11A, PSMD14, MKI67, SPINT2, KRT8, CA12, CLDN3, MMP11, PUF60, MCM2, FAP, MYC, NLN, IKBKE, TIMM17A, NFIA, CAMK2N1, ITGA6, SMO, TP63, ERBB3, NOTCH1, CD24, RRM2, WDR12, SMIM14, DEGS2, NFIB, SRC, ATOSA, AGR2, BUB1, KCNJ15, GABPB1, ABCC8, CMC2, SNRPA1, IDO1, GSTP1, INHBA, STRAP, UCHL1, CCNE1, FGFR1, KRT19, HJURP, SLC39A6, CCDC86, VAMP8, BDNF, ELOVL5, ACTR3B, HSPD1, KRT5, FOXC1, BRCA1, SLC16A3, NCAPH2, GALNT7, RRAGD, AR, MAP2K1, PNP, CCN1, KIAA0040, SH2B3, EZH2, HEXIM1, SFRP1, ERBB4, INAVA, AZGP1, NT5E, EVI2A, NRAS, MTOR, MCM3, PIR, GPSM2, CYCS, CDKN2B, FBN1, MLPH, ANXA8L1, SLC52A2, CABP7, TM7SF3, FGFR2, PTTG1, MYBL2, VEGFA, DDR1, TOM1L1, WDR4, BYSL, COG8, FABP5, PTEN, TP53, PIP, STAT1, CTSV, CCN2, JPT1, TMEM125, GTPBP4, CHUK, GAL, IL1B, DDB2, XBP1, EMP3, NOTCH2, MKRN2, RAF1, MRPS35, MLKL, RFC4, RAI2, TWIST2, CDKN2A, GSTM3, RB1, RANBP1, LRP8, PLA1A, KIT, UBE2T, BIRC5, KPNA1, IGBP1, CLMN, NDRG1, BLM, C1orf21, CD68, PYROXD1, KIF20A, TYMS, SCGB2A2, ZEB1, IL6, CFLAR, CDC20, BCL2A1, YBX3, PCDH8, GPR160, GLRB, SPAG5, RGS22, NHERF1, RAD51B, PIEZO1, EMC8, TCF7L1, NEO1, DLGAP5, SHC1, DNAJC12, GREM1, IFT74, RAD51C, GINS2, MED21, COX7B, HGH1, ERBB2, LAMA3, DDIT4, CEP55, CCNB1, TRIP13, RHBG, GATA3, NDUFAF4, CDKN1A, INTS13, PTGS2, EPSTI1, S100A11, MAGOHB, LSR, TP53BP2, RAD50, KRT23, YBX1, F3, ERCC1, ACTL8, ABAT, ADRA2C, PDXK, MIEN1, FZD7, KRAS, CRIM1, ESRP1, MAP7D3, THY1, NACC2, TMEM208, LAMC2, AURKA, CTPS1, TK1, KRT16, PARP1, GRB7, CHPF, CELSR1, SLC9A3, KRT18, BOP1, PPP6R1, MAP2K4, BRAF, ANLN, A1CF, CTNNB1, KRT17, TFAM, ELAPOR1, GRHL2, CAPN6, LHFPL6, TGFBR2, COX6C, NFKBIE, SQLE, TMEM45B, CD44, CCNA2, FAM241A, NUF2, KLF4, APC, MYO5C, SETBP1, ANXA1, SLC40A1, ZNF217, RRP15, CXCL1, SNRPD1, STK38L, CHST11, IRX3, SLC5A6, EIF2S2, PRC1, RARA, FANCA, NUP88, CLDN7, MET, PID1, IGFBP2, RAB35, PUM1, ME1, PIK3R1, BCL2, ESR1, TIMM8A, LTBP2, CDH1, DNALI1
